Paper: PMC11244337
Source: Rummagene, which extracts columns of genes from supplementary tables. Genes are given as human symbols even where the study used another organism, and not in the table's order.

Column: KONI_A_2377830_SM9151.xlsx-Table_S2-Supplementary_table_2_Primers_used_for_quantitative_PCR
Genes (8): CCR7, RPLP0, TLR3, MRC1, PPIA, TAP1, MX1, CLEC5A

Column: KONI_A_2377830_SM9147.pdf-0-M2_-_-N_I
Genes (70): TRIM14, LAP3, SAMHD1, ZBP1, IL15RA, JAK2, LY6E, NMI, APOL3, IFITM1, PARP12, MASTL, CD74, UBE2L6, GCA, TRIM38, PI4K2B, IRF7, TMEM140, MYD88, CNP, UNC93B1, SP110, FBXO6, PRKD2, CD38, XAF1, TDRD7, HPSE, SLC15A3, OGFR, TREX1, HLA-C, PNPT1, CLEC2B, SERPING1, TAP2, IFI35, IRF9, ANGPTL1, PSMB9, APOL6, EIF2AK2, HLA-F, BLZF1, IFITM2, C1S, GMPR, TRIM21, PML, STAT1, LGMN, GTPBP1, PSMB8, DTX3L, CCNA1, LIPA, PLSCR1, HLA-G, TYMP, SECTM1, TNFSF10, IFI30, STAT2, ETV7, IFI16, MAB21L2, UBA7, TAP1, GBP2

Column: KONI_A_2377830_SM9147.pdf-0-M2_-_-N_I_1
Genes (33): PPM1K, IFIT1, OAS2, CXCL9, IRF1, RIGI, USP18, IFIH1, BST2, LAMP3, CCL5, OASL, OAS1, HERC6, ISG15, IFI6, IFIT2, MX1, EPSTI1, GCH1, IFI27, CFB, CD274, IFI44L, ISG20, IFIT3, GBP5, GBP1, GBP4, IFIT5, IFI44, DHX58, OAS3

Column: KONI_A_2377830_SM9146.xlsx-Table_S1-Supplementary_table_1_Antibodies_used_for_high-dimensional_cytometry
Genes (11): CD14, CD274, PTPRC, CD86, CD83, CCR2, CD46, CD68, MRC1, CD80, CD163
